Paper: PMC13101725
Gene lists read by software from the paper's tables and supplementary files (Rummagene). Names were converted to human gene symbols, whatever the organism studied; row order is not kept.

Column: mmc3.xlsx-Sheet1-Unnamed_6
Genes (2367): PPP1R9B RASGRP4 CHODL NMRK2 SPOCK2 ATP2A1 CCNO OLFM2 FMN2 LYPD6 NR5A1 OAZ2 ARRDC2 CYP1B1 HBM DNAH8 TBX21 SKIDA1 WDR72 SMOX TNK2 L3MBTL1 AGAP3 KLHDC8A MOV10L1 ARHGAP20 NKX2-5 DUOXA2 PTCHD1 LRRC10B DNLZ NTN1 GPATCH8 SSBP4 RNF111 GCM2 MORF4L1 TWIST2 SIL1 LRFN1 C1orf141 C2CD4D ARSI SCUBE1 CHD3 EPHX3 LBH ACP5 BMP6 GBX2 CHRM2 CSPG4 SSTR1 ANKLE1 CASR RNF225 IRX6 BRINP3 GPC5 CTNNA2 F11 HIF3A GDF11 STRIP2 MDFI ITPR1 DST APBB1IP GDF10 ZNF649 OLIG1 DRD5 RAET1G ALPL PTPRF GRM7 MACF1 TMEM108 QTGAL DMRT3 RXRA HELT B3GAT2 RUNDC3A LHX2 LRRC32 PHF19 PRR36 ADAMTS3 ENPP2 BUB3 GJA3 KCNG3 BCL2L11 FAM184B FZD2 MYOZ3 EYA4 PRRX2 TWIST1 KCNAB1 METTL24 ZNF148 HOXA9 KIAA1614 AIRE NRP2 EDN3 PHYHD1 NXN DCLK3 PCYT1B RGS3 GABRA1 KRABD3 SPMAP2 TBX18 DPP10 HOXD13 CSPG5 ITGA2B CRACDL CR1L RASGRF2 SOX18 GALNT9 SIPA1L1 S1PR5 KCNQ5 ANKRD30BL IRX4 GRIN3A KLF1 DSCC1 HEY2 BEND5 HJV CH25H NOTCH3 GRK2 SIX3 GSG1L DOK1 TRIM72 RUSC1 KHDRBS2 NRCAM PRRX1 ST18 MAP1A GSN NKX6-2 TCF7L1 STK35 NOM1 PTPRS PACS2 FZD10 GALR2 BCAT1 CPNE7 FAM156A MDGA2 GALR1 LZTR1 CPT1A CGNL1 NGB ARHGAP40 TFAP2B NKAIN4 GLI3 MGAT5B FGF14 MAL KIF1A GATAD2A GLS2 PLPP3 SCT NKX2-2 LHX8 LIMS2 PITX1 PPFIA3 ACOT7 PPFIA4 PTPA SLC1A6 SUGCT GPR12 PLPPR5 MCIDAS SPTBN1 CDH8 BNC2 IQSEC1 SLC38A12 ADAMTS8 RORA RANBP3 OXT UMOD DIRAS3 KCNH5 KRTCAP2 SEMA6A ROBO1 PAPOLB SLITRK5 TRAPPC5 TERT COL4A2 SH3PXD2A HTR1B ASCL4 RBM4B SRF TTC28 TLN1 UFSP1 GLI2 POU3F2 TSPAN17 VGLL4 TRIM36 RASSF10 LIMCH1 ESRRB SRC CYP7B1 LHX5 ETV6 PPP1R14A ATP12A GREM1 POU2F2 PISD C1QL1 TBX4 COL12A1 CFAP54 KCNG2 SPEG ALDH1A2 TMEM269 USP44 CNOT12 PCDHGB4 SYNDIG1 LRRC4C BACH2 SEPHS1 ZBTB38 POU6F2 C10orf53 HOXB3 MAP3K6 CDH7 PSD CLIP3 FLT1 NEURL3 ZNF835 COLEC12 ADRA2B SPATA31G1 HK1 IGFBP5 NFIC LAMA4 PCDH10 SLC1A3 CLDN11 TCF7L2 PTPRM ZNF536 CR1 XKR7 LTV1 ANKDD1B CNIH3 MCHR2 ABCB6 DCBLD1 SP5 KLHL2 BCR INSYN1 SDHAF1 TRPA1 SOX2 NWD2 CLEC18B KLF13 SMAD7 PCDH11X VSIG10L GGA2 PEAR1 NTM RASL10A FIGLA TRIM67 GALC NFATC1 CRYGD MTSS1 AATF TLR4 NTRK3 TACR3 MPO TRIP13 CDH2 CHRM1 FOXR1 BCAN RARG SNAP25 NR4A3 GNA14 GABRG2 RELN SIAH3 SLX9 LAMA2 SOX11 KCNJ8 ARF5 TAFA2 HTR7 HHIPL1 MOB3C STEAP1B LXN GDF6 NHLH2 HOXC6 HPCA MYO15B EXOC1L BTN1A1 RGS22 SLC44A5 PXDN TP53I13 NKX3-2 TRHDE SPATA13 SHH TPPP3 NUP210 NIM1K GABRG3 HCK ANKRD23 NAV1 EPHB3 HIVEP3 HOXC5 CSMD1 RERE ABCC9 OSBPL7 EDNRA ATP5MC2 RAB39A NKX2-4 TBX20 ARHGEF25 GHSR DRGX REM1 MX2 SHISA4 MCOLN3 TRPV4 HMX2 GATA6 MEIOB MAP7D2 CD37 VWC2 BOLL SLC25A4 C1QTNF5 NXPH1 GLTP GCGR JDP2 IRX5 ACTL6B EGFLAM DGKK SH3BP2 DAP MRPS6 OCA2 PTGIS CMYA5 CNNM2 WNT3A ACSS1 LRRTM3 IGF2R SCG5 ZACN CELF4 PIP4K2A GP5 INSM1 PER1 CREBBP FAM107A PHACTR3 DCTN3 KCNS1 AJM1 PPP1R13L FOSB SRP68 CLK4 CLYBL GALNT13 CHFR TRABD2A DPPA5 ZNF577 MOB3B CMTM2 ELFN1 LVRN CPA2 RAPGEFL1 DENND11 CPT1B PSTPIP1 CHD9 SLC25A29 CD247 SLC17A7 CFAP53 LCNL1 LEFTY2 PCSK1 SNTG1 PLXNC1 GDNF ZSCAN1 CORO2B PLAG1 PRDM16 LTBP2 MMP9 GRID1 NCCRP1 SLC15A3 SHD SCNN1A HTR4 PRDM8 MANBA GSE1 FAM163A LSM14B GFY MOS RXFP3 PAX6 AKAP10 ESX1 SIX1 FAM78A RYR2 SRD5A2 GPRC5B NINL WDR88 PTGR3 FOXO1 PITX2 TXLNB CDC42EP4 VSX2 COL11A1 PCDH15 ADAMTSL1 TRIL SLC16A12 PBX1 ACACA LEPR WDR86 LY75 PRPH H3-7 ZNF135 VIPR2 DDO ODF2 GJB6 NT5C1A UNC5C RFX4 ZNF439 ARHGEF26 SOX3 BHLHE23 MAFB ZNF655 MAP1LC3A ATP2C2 C1orf94 TMEM11 DKK3 MGAT4D MECOM CYS1 SLC5A7 MYO3A PRELID3A PFN3 PCDH17 DOK6 SYCP1 STMN2 PTCHD4 RIPK3 CBX4 ZNF709 PROCA1 SLC8A2 ANP32A SLC6A3 ISM1 TMEM121B EGFR ZNF552 ANKRD63 PGLYRP1 NFATC3 DSC3 PDZRN4 BANP TET1 NEUROD1 MT1A LIMK1 CCDC181 MLLT1 CD8A RNF32 NRN1 MSX1 ADRA2A TTYH1 SETD5 PIAS3 OTP CYP2A7 RBP4 CYP8B1 HERC5 LRAT GCC1 HOPX ANKRD60 NAALADL1 ZNF648 CDHR1 HCN1 HSPA12B SV2C DGKI JAK3 CNGA3 SSBP2 JMJD1C RNF44 PTGER3 UNK ZNF177 RGS12 ZNF385B AKR7L CCDC74B ARX EDNRB CPXM1 RIPPLY3 VWA5B1 SOX30 ROPN1B MAPK3 GPATCH2L FAM43A C1QL3 BICC1 DLX1 GFRA1 AKNA NPBWR1 RPL22 ADCY4 PHOX2B RREB1 SLC7A14 ELMOD1 TRH DISP3 ZNF132 HOXC8 LRRK1 ANO4 GRAMD1A ARHGEF10L COPG2 DAW1 FOXF1 C1QTNF4 TIFAB FOXD4 TGFB2 TBXT PLAAT5 MBIP HAND1 YPEL3 FBN2 NAT16 UST POPDC1 RESP18 NKX6-1 MEGF11 FGF9 RTN1 STX16 NRSN1 CALY RAB31 CA10 LHX3 LANCL2 HCN4 C10orf88 ARHGEF2 DLGAP1 ZNF106 NTRK1 RNF220 DYDC2 ZPBP TM4SF19 CACNA1B SHISA8 XRCC1 PDE4C ZNF662 C19orf25 TBCA SYT16 FGFR1 RAB8B EVX2 CAMKMT BRD4 TMEM171 DOCK2 TMEM196 TSPAN9 DAB2IP ZNF613 UBE2O ERG ANKMY1 FOXB2 CNTNAP5 ITGA4 LPO SERTAD4 NTF3 DZIP1 GPR6 ECEL1 ST8SIA2 HS3ST2 HNF1B TMEM132C C1QL2 FEZF1 INHBA MYLK PCDHGB6 HRH2 STK24 UTP6 NBL1 TLX2 SEMA6D SNAP91 KHDC1 CD74 RASAL1 CNGB1 POU4F1 INSC CMTM3 ZNF385C KDM2B BAIAP3 RHPN2 FOXB1 SHISAL2A KCNIP3 PDGFRA DLX4 KLHDC7B ADAM23 NSMF CRADD BARHL2 SOX14 TNS3 ARHGEF28 STAC2 WNT2 ZBTB32 HPCAL4 CHST8 ARID3C PLCD1 DLX2 URAD PDE7B CLEC11A PRDM10 EPHA6 FIBIN RAB5C SHTN1 IRF2BP1 SLC6A15 NMNAT2 FSCN2 FXYD7 THBS4 OXCT2 SEPTIN9 TFAP2C NRIP2 SH3BP4 TCERG1L GRP MAEA MOCS3 UBTD1 PTGDR FBXO24 CSMD3 SOSTDC1 KLF14 CSRP1 BRD1 TMEM54 CFAP46 HIC1 FOXK2 ADGRB2 GRK7 VSTM2L ASTN2 FOXK1 SLC22A31 BARX2 COL26A1 ABCC1 C12orf56 INA PABPC3 DES MLNR ZFP42 DMBX1 GBX1 KY HOXD12 SESN3 NRXN1 PEX14 NKX1-1 MPZL1 SDE2 CCDC136 BSX FAXDC2 ZNF853 CBLN1 F7 ADAM19 EPHA8 TCL1A AQP5 MEIS1 POU3F3 IRX1 ACOT12 MAP1LC3C ZSWIM2 ADCY9 NFYC HOXB2 PPP1R3G SOCS3 FBXO33 MEX3B LTF DGKG SLIT2 FBXL14 GPR37 COL6A2 HAP1 ZNF540 RGS17 GRIN2A RASSF2 MEX3A FGF5 HOXB1 DPYSL5 SLC2A14 SFMBT2 AJAP1 MGA IL12RB2 CBX8 CA3 CCDC177 GSX2 NRXN2 LRFN2 MYO10 SVEP1 EBF1 USP22 SCRT2 ZNF805 FRRS1L SIM1 MEI1 CYTH4 SOX8 RSPH10B2 FOXH1 GGN PRKDC SCGB3A1 IGSF3 ASB18 PVR CPLX2 MAPK4 NCAM2 RAI1 FAM43B LPAR5 PHOSPHO1 KBTBD12 NHLRC1 PITX3 WRAP73 RUNX3 CNR1 OPLAH SSTR4 POLR1A ZPBP2 DUOX1 SYCE1 NDNF ALDH5A1 PAX3 DYNLT5 DCHS1 MOGAT1 TRIM46 RGS20 MSI1 HACD4 RGS14 BAALC ABO LTC4S ABCC10 NFIL3 ZNF274 PTPRN TBPL2 EXOC3L1 MDGA1 CIC HOXC12 LAMB1 CALCOCO1 PNMA8B ST6GALNAC5 TSPAN11 TIAM2 TTC34 GNA11 CALHM6 AGAP1 SLC17A6 EMILIN3 KDR DAO DKK2 MYPOP ANKRD29 DPYSL3 PTF1A LRRC7 SORCS1 CTSV TMEM239 KCNQ4 CALCA GFRA3 GPR62 RORC ZNF573 E2F8 LRRN3 PCDHGA11 MTERF2 ZNF677 WNT4 ANKRD7 PRDM13 SPHKAP FOXD4L1 IGSF9B CXCL14 NOX4 ZSCAN23 COPZ2 CNTN1 TRIM8 TRIM17 GAB2 GLT1D1 IZUMO2 FGF3 UTF1 ZIK1 ZNF880 MEI4 ZBTB46 SNCAIP ARHGEF4 SHANK2 SRCIN1 PLK5 SLC8A1 MAFA VENTX LYPD5 CELSR3 PCDHGA9 FANCC DYSF SDR42E2 SLC12A1 TNFSF11 ERVV-2 SLC4A10 CYGB REC8 UCP1 IMP3 OLIG2 RFX1 GATA5 CES4A ASIC3 ITIH5 FOXG1 SUMF1 GSTM2 LRRC25 FAR2 IKZF4 TACC2 PCDHGB3 NMU ALX1 UCHL1 SORCS3 EXOSC7 CRCT1 RAD52 STMND1 ELMO1 AXIN2 COX16 OLFML2A ZBTB7C DEGS1 L1TD1 CARMIL2 LIMD2 CACNG6 SDCCAG8 CELF2 OSBPL5 GRIK4 ZAR1 CNTNAP2 ECE2 CYTH2 RFX8 MAN2B1 SLC6A4 RNASE7 SPRED3 BHMT CLDN5 CDC20B SYCP2L MIDEAS TCF15 SALL2 HSF5 SLC35D3 TCF4 PCDH18 BRSK2 GRIK1 KCNK9 GALR3 ZFP64 NPY NETO1 ATP8B3 C2orf81 LAYN LMF1 PAX7 ADHFE1 CEP164 GRXCR2 C1QTNF12 ASIP CELF6 KCNA3 KLHL29 SMTNL2 KL ZNF578 KCNH3 EFS ROR2 IRF4 ADAM33 CGB7 NEURL1 GDF7 ACP7 GLIS1 SYNGR3 PTCRA EDIL3 ZNF813 DRAXIN EPHA5 FAM237A MGST3 ZNF764 PRRT4 DLL3 SYN2 SPATA21 TCF7 HBA2 CYP27C1 LRRFIP1 BSND CYYR1 ZNF365 GPR135 NCALD WNT10A ADAMTS15 NAB1 GPR83 SIRAL2 PRICKLE2 MKX BCL2L10 SOBP IGFBP3 KCNA1 RASL10B UNC13B CTBP2 SLC35F4 IKZF1 CLEC14A NUMA1 BHMT2 PAX1 GUCA1A UBE2I ECRG4 TSPAN1 LHFPL3 PPM1N VAX2 NKX2-3 HTR1A MGARP SCG3 GRID2IP SCD5 PPARA PRDM14 GBGT1 GPRC5C TFAP2A IL36R CREB1 PLEKHG4B FOXF2 NSMCE2 VSTM2B KLF11 PNPLA1 ZNF541 ELAVL2 SLC16A11 DNMT3A MRC2 CPLX3 ZNF782 ADGRD2 DLX6 TENT5C GFI1 KIAA1217 GATA2 TMC2 FHL3 FAM162B RUBCNL EGLN2 KCTD8 EPHA4 RAP1GAP2 PRLHR ADAM22 ZFHX4 LAMP5 HOXD3 CYP2E1 GLDC NPHS2 RASGRF1 GSC2 IQCE CPXM2 DCHS2 CEP170B SMKR1 ZIC5 AEBP1 MEGF10 ADAMTS7 HSPB6 ATP8A2 BNC1 HS3ST5 RPH3A PRAC1 ACTN4 CXXC5 IL17RA GRIA2 NXNL2 CFAP90 EEF1A2 CHRDL2 GRIN1 NSD1 RBM42 APBB1 VSTM4 CRYGN ADCY3 HTR6 IFNL4 COL1A2 HAS1 NEUROD2 TMOD1 PIP5K1C ACTC1 JAG1 ITSN2 KAZALD1 RASAL3 CWH43 USP7 DLGAP3 DCC DBX1 CRHR1 SAMD4A ADORA2B OPCML ADCYAP1R1 PLPP4 NEUROG1 ANKRD9 NPLOC4 PRR18 B4GALNT1 ESYT3 ADAMTS13 UBR5 BDNF SH3YL1 NPTX1 ISL1 UGT3A1 ZNF565 SHISA6 TRAF3IP2 ICAM4 TSHZ3 ERF FKBP4 YBEY ONECUT1 GLRA1 DOCK9 CD40 CRHR2 STAG3 GALNT8 SFRP2 TEX29 ANKRD11 LACTBL1 GMDS CHD4 ADAMTS12 PPP2R5C PCDHGC3 COL9A2 PIK3CD NEFL KRT72 EHD3 DHX40 DLK1 UCN DPYS CYB5R2 AAAS SHMT2 RPL19 TMPRSS12 TENM3 HOXC9 LRRN2 SLC24A4 TAC1 ANO8 LMX1A PYCARD ZC3HAV1 MED15 HOATZ GCK FGF8 FZD5 VASH2 BST1 ANKRD33 CNNM1 FRAT1 EVI5L RSPO4 RGMA ASCL1 SCN5A PDK2 ALX3 FZD9 DDX25 FRMD8 PCDH7 PCDHGA8 PAX8 ROBO3 ZNF385D CRMP1 WDR41 FOXI2 SLC12A5 BTBD17 FOXA1 KDM4B PSKH2 RAB12 LMX1B COL2A1 CCDC180 HES3 GJA4 HLX PKDREJ FRMD3 SLC26A4 NPPC MAPK8IP2 MACROH2A1 SPON1 NFATC2 SLC5A8 FBXO17 CACNG7 DNAAF9 FZD7 ADAMTSL3 NHSL1 RWDD1 LGR6 TRAK1 SOX17 RASAL2 SLC47A1 CYP26A1 CYP27A1 TF CCDC61 PLD3 UHRF2 SLC22A16 CYP26C1 CCR10 SYT6 ATAD2 RNF150 VCAM1 RAP1GAP CACNG8 SLC35F3 SLC13A5 ARHGEF1 MEGF6 GABRA5 PLAC9 RGL1 GAD2 C11orf87 SLC45A4 IRX2 ADORA3 PPP1R16B UTS2R IGDCC4 VAX1 ATP8B1 PIF1 PROKR2 GPX7 ZNF382 CTDSP2 THRA ANKRD44 HMX1 SLC16A8 TET3 MXRA8 HLF CITED1 SLC13A3 STK32B SOCS2 LRRN1 TMEM132E INPP1 POU4F2 GALNT17 CLASP2 CCDC184 SCNN1B HAAO KCNC2 FAM78B CD47 TSPAN33 GP9 C5orf52 RNF152 CDX2 CYP26B1 LRRD1 FLRT2 KCNS2 HTR5A SNX9 KLHL21 POU3F1 CALCB RALGDS LDLRAD2 NEUROG3 FOXP1 ITGA8 HOXC13 PTPRT CHRNA4 BARX1 PSEN2 PDE10A COL4A1 TBC1D1 SLC35F1 CCDC13 PCDHGA12 OSR2 NR2E1 NPY5R EMX2 NPTX2 N4BP2L1 CACNA1E SST CDH4 H4C13 PCDHGB5 DMRT1 ANXA11 KIT SLC22A7 SLITRK3 SH3GL1 CCP110 LRRTM1 KCNMA1 PLXDC2 BEND4 TCF24 PCDHGB7 NOS1 ARL9 DNMBP FGF12 KCNE3 EFEMP1 BMPR1A PRSS16 PALM2AKAP2 BOK C8orf88 HAPSTR1 RIPOR2 KCNK17 ACOT11 SNN LZTS2 RADIL SHANK1 TENM4 SLC35D4 NUTF2P4 NRARP GFRA4 EOMES TOX2 CNMD RNF123 ZIC2 CYP1A1 EFCC1 RIN2 ACSF2 CFAP95 GPR149 TP53I3 ZNF808 ADRA2C LHX1 HBQ1 HMX3 CCNA1 IRX3 PYGO1 TTC6 PTGR1 C3orf62 CRTAC1 GRIN2C PDPN B3GALT6 GYPC UBL4B FBRSL1 MYF5 INSRR CCDC39 ATP10A LRRC4 EN2 IRS1 SFRP1 DUOX2 RBM24 CRHBP PTGER4 H4C6 SFXN3 F13A1 MBL2 SLC25A42 ZNF814 CYP4F2 JPH4 ESPN EN1 NT5M TMEM130 GYG1 ATP2B4 MAP3K5 OSTM1 ULBP1 DLEU7 TOM1L2 MTCL3 DENND1C UPB1 CDHR2 CDO1 GATA3 P2RX5 ITPKB MFSD1 ZNF879 TSPAN5 ZNF518B LRRN4CL SMO EBF3 UBR2 TUBG2 AKAP13 TLX3 NLRP12 ICAM5 LRCH1 BEAN1 ZFPM2 VSX1 FLT4 ABRACL TRIM54 HOXA3 NAA20 TMEM106B ADCK1 DACT2 F11R BCL6B LRRC14B OSR1 EID3 SLC6A11 SPHK2 PRDM11 ZCCHC2 TAC4 HERC2 XKR5 EPHA10 SRXN1 S1PR3 FRMD4B EXT1 SMG6 WIF1 RBPJL ZNF836 PAX5 SSBP3 VSTM2A LDLRAD4 PODN PDE8B FAM20A CNTN4 MEGF8 ACTA1 KCNG1 SYT10 ABCC8 ACTR3B RNH1 DOC2A PHOX2A HSF4 EPO PHLDA3 RET SALL1 CAMK2B LHX9 RCOR2 TLX1 DEGS2 ANKRD6 SLC12A4 PHYHIPL SOD3 ITGA11 ISLR2 ARHGAP23 C1QTNF9B HOXB7 AFAP1 MCF2L2 CTPS1 KCNC1 HDAC4 C1orf87 KRT18 MACROD1 CACNA1A IQUB B4GALT1 TNRC6A SEC31B LIPH PCDH1 CD70 APCDD1L ZNF671 TMEM121 RIPPLY2 RARRES2 ZNF560 IL17RC NEXN OTX1 PENK GNG4 POC1B PDZD2 BICRAL MFSD2B MEOX2 HAPLN4 RCSD1 ZNF496 PRKACA POMC COG2 ZNF273 CHRNA3 SLC32A1 STK3 CFAP44 CPNE5 CFAP100 NPAS3 ZNF606 ZNF90 FES TMEM200C CRYBG2 GFOD1 SATB2 PLEKHN1 RACGAP1 SHISA9 ARL5C PANX2 MKI67 SYCN SNX5 PKMYT1 PARP1 YPEL1 EVX1 CARTPT HK2 TAFA4 CCK CIDEB ARHGEF39 PER3 PAPSS1 PCDHGA5 LGALS7B TAL1 ZNF626 ZSCAN30 TULP2 EPS8L1 ABCA1 SPN IRAK2 ADAM11 CD81 LMO3 TCHH SYNDIG1L NKX2-1 ADCY1 PDE1C TRIM61 SYT14 FBXW11 ODAD2 COMP SFRP4 POLRMT ATP5MJ NAP1L4 TSC22D4 SEZ6L2 GOLGA8A ZFP37 PRR14 PTCH1 APELA WNT7B COL5A2 FLNC IFIT3 AKAP7 UBTF CD34 ACTR3C ENPP7 ANKRD33B MAIP1 FBXO2 PCDHGA10 SGIP1 SIM2 ANK1 PDE2A PRDM6 AKAIN1 HSPA12A CCDC27 POU4F3 KIRREL2 ANXA2 RAB37 TM6SF1 PAX2 MTUS2 EPS8L2 SHISA2 QRFPR CCDC138 S1PR1 RARA GJD2 ADAMTS20 COL14A1 TMEM161B SLC6A2 PRKCZ SPACA9 RYR1 GATM PROB1 PPA1 KCNJ3 ALDH1A3 ZMIZ1 DNAJC6 PDE6B FBLL1 SALL3 GPR75 MTMR4 AOX1 TNK1 KAZN CIDEA PRDM12 SFXN5 LHX4 UNCX GPR176 IL17RD SPMIP8 VILL FOXI3 USP6 NPR3 MSC NR2F1 ESRRG ATOH1 NDRG2 SIRPA ALPK3 SHC3 CALN1 TUBB6 SNCA TRIM37 PDE6G MOXD1 NFIX DMRTA2 MT3 CCNP THSD4 NKX2-8 TRIM9 DIPK1C GAS7 DUSP29 C17orf107 CHIT1 NKPD1 C12orf42 MEIS2 AMN ZFP36L2 OR2V2 CILP2 FEZF2 SACK1A EXOC3L4 EPB41L3 SLC2A10 HOXD9 PF4V1 FOXD2 CMIP DLX5 LPAR6 PDE4D ADAM12 OXTR DRD4 VPS13D SHOX2 OTX2 ZNF875 ZNF521 FGFR2 CRH PAPLN ZFP41 RBFOX1 NEUROG2 DPPA4 HSD17B3 EVC2 SPDYA CFHR4 PKP1 UNC79 SHCBP1L GPR25 PBX3 SPATS1 MYRIP GRWD1 RGS7BP PARP15 SLFN13 H4C8 PPP1R12B SKI LDHC PARP8 TMEM131L TIGD3 DIDO1 SMAD3 POM121L2 SCUBE2 CTIF UGT3A2 HNF4G GAPDHS NECAB1 HS3ST3A1 FAM193A NTNG1 NID2 NODAL GSX1 GRM1 RNF180 TFAP2D CCDC194 STAP2 TBX1 MTCL2 PLCB1 ZSCAN18 OLR1 NUPR2 SLC6A17 EDAR SIX6 TMEM132D MMP2 MINAR1 HSPA2 ASIC2 JPH3 GATA4 LYN PDLIM4 PLB1 CLIP4 TP73 PROP1 COL24A1 DCAF7 WT1 OPRM1 FGD4 AHDC1 PALM CASZ1 TNFAIP6 VTN EPHA7 MROH6 GRIN2D NMBR ALDH1L1 PABPC1L HOXC4 TRAF1 INTU DNAAF3 CDK2AP1 RAX HOXA7 ST8SIA5 WIPF1 NGEF EGR4 HOXD8 UBE2F NTNG2 ZCCHC3 SP9 GRIA4 FAT4 SYT9 CLCC1 LATS2 NID1 TBR1 KLF2 PLEKHG3 PDCD1 PYDC1 TAOK3 GRM4 SLC5A5 ZNF418 TRIM14 NKX2-6 SLC12A8 TBX5 EMX1 OR6S1 BEST4 NXPH2 EML1 SCARF2 TEKT2 LAMA3 RALYL PIEZO2 FLT3 TNFRSF10C WNT5B KIF19 EML2 MT1M GPNMB ENTPD2 PAH WNT6 SYNE2 FSIP2 NKAPL RBM20 ZIC4 FRZB TRIM71 CHAT GDAP1L1 CCDC8 ISOC2 HIF1AN CHST2 PKNOX2 CDH3 CORO6 SLC6A5 HOXD10 MMD2 WDR1 SLC24A2 ZFP82 CDH20 PNPLA5 INSYN2A EFHD1 MICAL2 XXYLT1 WNT16 CHAD PAX9 CUX2 IFT38 CFAP161 ZNF804B FKBP5 KCNIP2 UBALD2 SOST AVPR1A LRRC71 ATG9B DRD1 OBSCN MEIOC ANKS1B BACE1 CLDN10 PTPN5 ALCAM HS3ST1 COBL RIMS1 CATSPERT PLEKHA6 ADAP2 SPTBN4 PTPN2 LINGO1 HHEX TNFRSF19 ZAN INSM2 GPAT4 TMEM120A NYNRIN TADA1 TSPEAR TBX15 LIN28A FZD1 ONECUT2 FOXD4L6 USF3 SV2A EIF4B SULT1C4 TTBK1 ALOX15 ANXA6 ZBTB43 HAS3 WBP1L TAGLN3 RPP25 RSPH9 CLDN24 TEKTL1 ST8SIA3 NRG2 GRIK3 ADCY8 PRKCE KCNC4 ARHGAP35 LUZP2 PCDHGC4 ARPC1B ALOX12 RNF157 TCAF1 SLITRK1 VGLL2 H1-1 SPARC CFAP77 ANGPT1 ZNF232 LIPG CD180 RHCG DRC11 RASSF5 PDX1 FOXC2 ILDR2 IFFO1 ISL2 HS3ST4 SOX1 ANKRD45 ARHGEF33 CUX1 SHISA3 AGRN CDKN1C PCYT2 CA9 AHRR OLIG3 SNX32 FNDC10 TMT1A KANK4 NAPSA GDF5 CBLN4 ZNF568 COCH CCDC74A SEMA4A SYN3 PHPT1 WNT9B C14orf39 TESC SIX2 TAFA1 TP53TG5 PTHLH RSPO2 DCLK1 SYNE1 CADM2 HOXA2 TIPE3 ADRB1 SLC26A11 SEMA6C ANKRD13B SRSF12 FOXE1 VWF HPSE2 PCDHGA3 TLE6 TMC4 GNAL DGKZ NOL4 SND1 DEUP1 GRIK2 TBX2 LURAP1 TSPAN14 SLC38A4 THAP12 KCNK12 PDE4B TUNAR IL13 ALX4 ZNF354C NR1I2 TECR DNASE1L2 MTNR1B TRIO ADPRH KCTD1 TDRD10 TRPS1 SLC9A3 CPT1C SKOR2 PTPRU SNAI1 FFAR4 NEXMIF NPAS4 TMEM235 NEDD4L RIPOR1 CABP1 C10orf67 CAPN2 TRAF7 GABRA4 EPHB4 FERD3L PSD3 LPIN1 FOXD4L5 TRMT10C ARAP3 BARHL1 COL9A1 FOXL2NB APBA2 MAST1 LHX6 ADGRG1 ADCYAP1 MTRES1 PTGER1 NRG3 CDH22 MAP4K1 BTBD19 GPRIN2 TSSK6 TCF21 STAC TMED10 KCP TMEFF2 CLEC2L DSCAML1 C3orf80 SELENOI MGAT1 CCDC178 TMEM270 BOC PCDH8 TNNI3 FOXL1 SCARB1 SLC10A4 ZNF570 CREBZF CREB3L2 ADGRL1 CSTPP1 IRAK1BP1 PITPNC1 FOXP4 ARHGAP36 ID4 GABRB3 KCTD15 POFUT2 TCP11 TNFRSF8 MAF LBX2 VMO1 PEX5L CARHSP1 SP8 EBF2 HAND2 DPP6 MYF6 ADAMTS18 TMEFF1 CD200 ZKSCAN7 NLGN1 ZIC1 EBF4 GSC ACTN2 KCNA4 KCNJ12 CHRM4 PKLR TAMALIN KCNAB3 DIAPH1 MPPED2 FEV NFKBIA SYNJ2 CPEB1 ACVR1B CCDC81 SPAG6 SLC52A3 SKOR1 ATP4A VAV2 CPLX1 ZNF469 ZEB2 GPR88 ERGIC1 GNAO1 AKAP12 CFTR B3GNT9 ZFR2 SCUBE3 ZNF454 PLD5 SHANK3 CAPZB KCNQ2 FBLN7 ECT2L TSPYL5 SYT3 COL23A1 ZNF225 SRRM3 ZYG11A RPA1 ZNF154 ADGRA1 ENPP1 ZFP30 HOXD11 ADAMTS10 SLCO2A1 MELK TLK2 LIN28B LEP CKM NBEA LETM1 ZNF532 SALL4 MAML3 DDIT4L SLC20A2 CLIC6 BTNL9 GAD1 CCBE1 CAPN12 MEF2D FAM135B GPSM1 SMIM43 KCNK2 NR5A2 FNDC1 BCAR3 MYOD1 RFTN1 CLEC4G

Column: mmc6.xlsx-Sheet1-Unnamed_4
Genes (2141): MYH16 PER3 C12orf42 TAGLN3 SFMBT2 ZFP82 SCNN1B PIEZO2 COL1A2 SEMG2 ROBO1 LRRK1 PROCA1 NPY FAM163A SLFN13 IL12RB2 IGF2R PITX1 FIBIN TOM1L2 ABCC9 ZPBP2 HBQ1 DLL3 NGEF BCL6B CCND2 C1QB PDE4C DNAH8 MAFA DENND1C IQCE MYF6 HS3ST2 IL17RA COL12A1 SLC13A5 OR6K3 ACHE RTP2 H4C6 WIF1 NLRP5 GLI3 FZD8 TAL1 SYNDIG1L TMCO5A EFS COL9A1 NETO1 HOXD10 DOCK9 PCDH10 KIT FBXO2 ACTL6B SPOCK2 ATG9B ATP8A2 RAX OR5W2 PTK6 OR5B3 CCNP NTN1 ZFP42 KDR LAMB1 ZNF536 NALF1 IL16 OLIG3 PHOX2B SUSD4 FOXO6 RNH1 FCER1A OR2G6 NR1I2 RBM20 SHISA6 OR1M1 KRTAP6-2 KCNC2 CSMD2 LEFTY2 SP6 DKK2 RIMS1 RSPH9 TBCA KCNIP4 SIGLEC12 DES ECT2L MS4A8 NRSN1 ZNF793 C1QTNF4 DRC11 CMYA5 MEST NALCN DCHS1 SHISA4 UMOD AFF3 SLC26A9 HS3ST3B1 ESYT3 ZFR2 BTBD17 KCNK16 UNC13C CLDN5 PDE6B MNDA LRAT GPR83 F10 B4GALNT1 BTN1A1 PTGR3 MBD1 OR5D18 OR7G2 CD247 OR2M5 OR5M11 SLC13A3 VN1R2 NLRP8 CAMK2B A1CF LBX1 DAB1 GDF7 TNK1 CRH AKAIN1 PALLD DLC1 SEMA6D TOX2 OR6Y1 STAB2 PHOSPHO1 RIPK3 ITIH5 EBF1 WBP1L TRIM9 ADAMTS12 CH25H GABRB3 CLDN11 TSPYL5 CDHR1 ALOX15 NRG2 ZC3HAV1 NEURL1 CR2 GALNT8 PID1 WDR59 IRX5 LHX2 ZNF521 SLC47A1 FOXL2NB ARHGAP39 ARHGEF2 EDDM3A CACNG7 PPFIA3 EPB41L3 MAPK15 OR10AG1 SLC8A1 RARG PTPN5 CBLN2 HOXC13 OR10G8 CPXM2 SPTA1 GATA3 AKT3 NOX4 ALX4 SHOX2 TUNAR ADGRA1 ESPN SHANK3 SHISA3 ARHGAP20 NRXN2 GTF2B SCARB1 TRPS1 DCD ANKRD29 CCT8L2 FOXI3 KRTAP19-4 PAPSS1 WFDC9 SDHAF1 CDH20 TRIO H3C11 ISL2 IFFO1 MT3 OR10T2 OLFM4 SLC5A7 BOLL PODN ZNF106 ACTA1 KCP BEST4 BARHL2 USH2A MT1M NKX2-4 OR6M1 MORF4L1 ADAM12 ESX1 KCNMA1 PTCHD4 LCP2 TBC1D1 LHX9 PLEKHN1 IL4I1 ONECUT3 KLF2 CHAT ARHGEF4 SORCS1 KEL TBX21 ZNF804B CCDC8 RAB37 CNMD EDNRA PLPP4 ANO8 LYN SH3PXD2A NEXMIF HOXC4 TUBB6 LHX8 CAPN12 MAP3K6 SIAH3 KCTD1 OR7D4 PFN3 DNMT3B HSPA12B SLC10A2 WAS KLHL21 KRTAP8-1 OR4B1 HOXB7 XKR6 PRLHR GP2 KNDC1 MEF2D PRR14 GPR37 CCL7 HAND2 ZNF415 OR4A15 GATA6 MDGA2 NXPH1 ADAMTS13 CST1 TPSD1 SLC17A6 OR5AP2 GPR176 ATP8B1 TSPAN9 ARHGEF10L KPLCE HECW1 EMX1 STK32C CABS1 MOGAT1 OR2T12 OR5M10 PTCHD1 CITED1 LEPR PLAC9 SYCN OR10A7 ONECUT1 SPAG11B HCK FOXH1 MYO10 EPHA4 NHSL1 FAT4 ACSF3 DNAH9 PHYHD1 CYP26B1 MDGA1 ZSCAN18 RFX1 PARP15 GPX7 PROKR2 MEIS1 OR51E1 STK35 ZIC5 DLK2 PAPLN MMP2 GRIA2 JAK3 SORCS3 PSD3 TFAP2A CYRIA HOXD11 MYT1 FOXP4 CACNG8 SLC6A2 OR2M4 EN1 TRIM36 LDLRAD4 CST9 HTR4 MCIDAS ZEB2 ANKRD33B ZNF835 LCE1A RIMBP2 DNAH6 PPP1R12C CTNND2 FEZF2 SLC5A8 CHIA GRIK2 GRK2 SHANK2 INPP1 MYT1L CHST2 LRFN1 NLGN4X CSPG5 SLC35F3 DUOX1 GSG1L TBR1 EBF3 OR2Y1 NRXN1 WDR72 TMEM273 RASAL1 FAM13C FFAR4 LRRC38 ELMO1 XIRP2 NXPH4 MAGI2 KCNQ4 C14orf39 DCDC2C DACT2 GNA11 ANK1 LEP SCG3 ZAN CCDC184 ADAMTS8 CLEC4C RHPN2 STAC CCL11 IRAK1BP1 CFAP161 NYNRIN DEFB125 ZSCAN23 COL8A1 ERG STK32B OR2M2 ALPK3 ZBTB38 BRINP3 SHH LHX6 OR9K2 NPAS4 OR7D2 VILL DMBT1 COL9A2 ZFP64 SERPINB11 TLX1 FLI1 C1QTNF9B ZNF439 TMEM209 CCDC141 TCF15 SLC22A16 PAX4 C6orf118 ITPKB PPP2R5C OR4K13 ZNF90 WT1 RGS7BP ZNF875 NEUROD4 CHD4 OR51L1 ROBO3 KCNK2 MAP1A FOXB1 PRICKLE2 ECRG4 LMX1B CSMD1 SHISAL2A CDH11 SULT1C4 TPPP3 SPRED3 RBPJL EPHA8 ANGPT1 ADAM11 ST8SIA2 LDHC GRIK3 VAC14 FRAT1 GABRA6 PRR35 NRN1 GDF6 RBFOX3 TBPL2 KDM2B FNDC10 GRIN2A RAB12 KRT1 MMD2 RFTN1 MEGF10 GFRA3 GLIS1 FLNC MRPL15 SCN10A ADHFE1 PRLR APOB AFAP1 MMP16 BCL11B ADGRA2 C2CD4D KRTAP19-5 SLC6A3 TENM2 RGS14 COMMD10 RSPO4 SFT2D3 TNRC6A DPYSL3 PTCH1 HOXD9 LPO IL17F KRTAP13-4 CCDC61 HAPSTR1 CD33 SLC6A15 CST9L HOXB2 LCE1B LZTS2 SPTBN5 SMOC2 CRMP1 RNF150 HERC5 NWD2 CD200 GLRA1 MLNR TET3 XYLT1 PLA2G7 TSPAN33 DEFB127 EYA4 C17orf67 COCH GNG7 LACTBL1 TRAF1 PYHIN1 OPRM1 PDE6G FRMD4A FCRL4 PPP1R17 PF4V1 TTLL2 CD8A HSPA2 SPEG OR8B12 PERP SLC15A3 HAS1 CD1E DEFB118 KRTAP13-2 NPPB SLC35F1 OR52K2 PDGFD UCP1 CYP27C1 TAFA1 VAX2 ACOT12 ZNF135 SV2A BTNL9 HCN1 LRIT1 C5orf58 OR6N1 FES KIRREL3 WNT9B ACSM5 ZSCAN1 SHISA8 SLC6A17 KLHL29 GPR139 NEUROD6 IL17RE GLT6D1 PRR18 CBLN1 RGS22 TMEM196 KCNK9 CACNA1E HNF1B SHCBP1L PRRG3 LINGO2 ZNF541 UBE2O RAB31 SMG6 DLGAP3 ATOH1 EPS8L1 OR1C1 NTNG1 DGKI WSCD2 ZPBP MGA C1orf141 TMEM132C NXPH2 PLEKHG3 ZSWIM2 SOX1 SEMA6C HELT TCF7L1 TFAP2B OR2T11 PPP2R2B OTX2 RASGRF1 LRRTM4 NAALADL1 CST2 HOXA7 TLL2 PHF19 FZD7 FABP1 DPF3 SHANK1 FSHR KRTAP11-1 ZIC4 SLC2A14 ST6GALNAC5 AKR7L SLC22A9 LHX1 SYN3 SLC35F4 OXR1 OR10A3 CHD9 SOX11 ZNF534 CNTNAP2 WIPF3 COL4A2 MX2 MAPK4 ZNF735 LIMK1 HOXB13 FRMD3 SLC10A4 IRX3 RBFOX1 DEXI TNNT3 UBE2I DUOX2 GRP ADAM22 GRK7 PPFIA4 SLC16A12 TMED10 VSTM2B INSM1 NCOR2 MYO16 COL14A1 INSM2 RUNX2 ADAM19 KIAA1217 C7 NKX2-8 NPBWR1 ADCY8 TRIM58 TREM1 REG1A FIP1L1 ZNF610 OGDHL SYT10 C1orf87 PRAMEF12 CA10 ILDR2 SGCD SLC45A4 PTN ARRDC2 GPRC5C MMP26 MEI1 HCN4 ADAMTS2 C10orf71 CD74 SLC35D3 OR2AT4 TBXT COL23A1 KRTAP6-3 VENTX PLEKHA6 TMEM145 MFSD2B FRMD4B RNF225 COL22A1 ZAR1 USP44 SLC8A2 GRIN2B ADORA2B FAM43B SCN8A KBTBD12 CRP SUMF1 CASR OR10H3 PCDH8 H4C13 SCARF2 RGS7 LRRC71 FEZF1 LRRC25 PRDM6 PCK1 A2M ITGAX CARHSP1 TBX4 PARP8 ADORA3 VMO1 FGGY FAT3 PEX14 NLRP13 EMX2 APBB1 CRTAC1 LRRFIP1 PGLYRP1 VN1R4 NPTX2 TTC28 EVC2 APCS RASL10A PAX8 CD40 THSD7B C16orf78 IL7 ZSCAN12 SGIP1 POU2F2 ADRA2C VSX1 HS3ST4 TFAP2D EOMES DUSP29 LEUTX C2orf81 GPRIN2 EPHA10 FGF3 ZIK1 RGS20 RAI1 ADAMTS18 RPS6KA2 EFEMP1 GSN CWH43 GFRA1 TAOK3 SIM1 ADARB2 NFIL3 BEAN1 NTRK3 FLT3 SFRP2 DEFB119 CPXM1 F13A1 OXT TMEM132B GHSR GYPC PTPRN STMN2 OR2C1 ZIM3 MROH9 UST NBEA MSR1 CDO1 C10orf90 SYT9 OR2D3 CYTH2 MMP9 SDCCAG8 LPAR5 CNR1 OR1L6 ARHGAP6 JPH4 NODAL DGKG RYR1 MEIOB SCGB3A1 AMH DLX4 HOXA2 ZNF274 FOXA2 NOM1 KCNIP3 PATE3 GPC5 ADRA1B TMEM121 ISL1 RFX8 DCHS2 REC8 POU4F2 CCDC136 OR11H4 MTCL3 PLD3 NOS3 SLC24A2 SPACA7 DEFB121 VGLL2 SLC12A4 DSCC1 RSPH10B2 VSTM2A GPNMB NPFFR1 RPL22L1 LDB2 WDR86 FCRL1 BACE1 NRG3 CHRNA4 SVEP1 PPM1N PLXNC1 ACTN2 HOXD3 OR56A1 SSTR1 LRTM3 CTNNA2 NMRK2 LAMP5 FRZB OR2T27 PIP5K1C HTR1B TOX UBE4B RET PROB1 DIRAS1 PSD OR5A2 OR14A16 PRKCQ ZNF517 LRCH1 SOBP INTU OR5M9 TRPC7 CNTN3 KCNH3 PTGDR GRM1 OR13D1 ANKRD35 HRH2 GNG4 NHLRC1 ATP10B C19orf18 IRX2 MOXD1 CLYBL RBM24 MALRD1 LILRA1 OR1A1 TUB SIGLEC9 ANP32A ZNF853 AKAP12 ASIC2 CTSV NKX2-5 PAX9 DRD1 RREB1 ZNF273 PIRT CCDC178 MROH6 ALX1 GPR88 LOXHD1 PPP1R16B PLCL1 HAND1 HPSE2 ELAVL2 GMDS PDE4B NCALD TMPRSS6 EBF4 SLIT2 HBB FAM107A AJAP1 NR2F1 PRSS37 CCBE1 SCN5A HBA2 ZNF423 CR1L HOXC12 EXT1 CEP170B FPR1 SLITRK5 CELF2 ELN HBM OPLAH CD1C ARHGAP35 FAM78A NOTCH3 CLIC5 AMN HTR7 OR1G1 TMC2 PITPNC1 PRRX2 WNT6 LHFPL3 XKR7 IGSF21 GPR62 APBA2 CD1B STEAP1B ICAM5 FOXO1 SMO KLHDC7B RAD52 HAAO NLRP9 SPHKAP MAGEB18 NTF3 VASH2 PHACTR3 ROPN1B SLC36A2 ANKMY1 CAMTA1 CDH15 SLC32A1 SERPINB5 S100A7A GUCA1A CDC42 FGF23 CNTN5 LCE2B APC2 IGFBP3 GRIA4 TEKT2 TRIM17 ARHGEF26 KCNA4 HMX2 FCRL3 OR7E24 GABRG1 ANKFN1 SRSF12 TBC1D28 DHX40 B3GNT9 GLP1R FOXF1 MXRA8 MUC16 HHIPL1 TRIP13 GPSM1 CAPN2 TSPAN14 IFNL4 ADAMTS3 CPQ SLC12A8 FBLN7 ZIC1 DOCK2 ADCY1 ANKRD7 PRB3 THRA CYP27A1 TCP11 CILP2 BNC2 FCN2 DCC GFI1 OR9Q1 EN2 OLFM2 STAP2 RASGRP4 TBC1D21 LIN28B DOC2A LGALS14 AKAP7 KANK4 TMEM200A DLGAP1 NSD1 C10orf53 MPO ADGRB3 ISLR2 SLC25A29 SLC24A4 IZUMO2 NR1H2 TBX1 LRRN2 PRDM8 RFPL2 CDK2AP1 ACAN OR2T6 CSMD3 LINGO1 CADM2 CNTNAP4 PLD5 TSC22D4 IQUB GABRB2 CARTPT PATE1 RASA3 MYBPC1 KCTD16 COLEC12 GAPDHS PRRX1 PTGER3 PRDM12 GRIK5 ADCY2 SAMD3 SLITRK3 OR8B4 PKLR LTBP3 NR2E1 C1QL1 SLC6A5 TWIST1 ANKRD24 KCNQ2 NFATC2 FOXL1 PPIL4 GCK IGLON5 AIM2 IGSF9B WNT3A SIGLEC10 CCNA1 MEOX2 AUTS2 KCNAB3 CMTM2 OR11L1 STK24 CABP5 ST8SIA3 CDH4 NOS1 LHX5 HMX3 TCF7L2 ZNF677 CLDN10 SCUBE3 CLEC14A GLS2 PLXNA4 OR5I1 SNTG1 SYT11 PKP1 PTGIS FOXP1 SSBP4 LRRC32 OR52B4 TRIM54 FGF12 PRR21 CCDC60 ZNF831 CFAP54 LBH AGAP1 OR4D6 PABPC3 CSF2RB SPOCK1 EPO RNF44 FRRS1L OR6P1 TAFA2 FOXG1 NANOGNB FAM43A TLX3 DMRT1 CDH3 TMEM132D COL6A3 SEMA6B GLDC TCHH KIF19 XKR4 COG2 TTBK1 STX1A ADGRG1 CRACDL EDIL3 NRP2 CLEC2L SACS HTR3A PACS2 TMEM108 ASTN2 EGFR PYGO1 CBLN4 HDAC4 VWA3B SLC22A10 LSP1 GFRA4 NTM PSEN2 PDZRN4 ADAMTS10 SYN2 PCDH15 PLCD1 RHPN1 LTF FGD4 NLGN1 MAP1LC3C CST4 EFHD1 OR8A1 ARX KCNQ5 ALK TMEM114 FOXF2 MT1A ANKDD1B HIF3A KIF1A ZFPM1 FGF5 OR9A2 KCNS1 LELP1 TXLNB FRMD8 KIF2B CREB3L2 CCDC181 TIAM1 WDR88 FNDC1 WDR1 ZNF829 ACOT11 ARHGEF25 LAMA5 FSCN2 EDDM3B PRDM11 OR5D14 RUNX1T1 RIPOR1 EPHA5 TBX5 CPA2 LRRC55 SYCE1 OR2L13 GALC DACT3 ZBED3 DPYS ADAMTS16 TAFA4 ARMH4 CRHBP SHISA9 ZBTB46 CDH13 GPR25 CYP1A1 VGLL4 DPEP1 ABCC1 PRDM13 NAP1L4 LIPG PAX5 CBX4 GSC IMMT SRCIN1 NKAPL TAAR5 OR14C36 NFIC SCD ANXA2 ZNF709 OR8K3 HSPB6 NLRX1 MEIOC INSC BCL2L11 OR2M3 PGLYRP2 SFXN5 CEACAM18 CPEB1 SLCO2A1 SLC18A1 HSD17B12 EXOC3L4 C3orf62 CDH8 S1PR5 RASSF5 SOFU1 CACNG6 FGF14 C8orf88 ZKSCAN7 GCH1 RNF220 DNAJC6 OR2S2 SYNE1 METTL24 NEFH KRT80 FXYD6 IRX4 TMOD1 GATA2 ADPRHL1 MYLK ADAMTS15 COL5A2 EVI5L IL36R AEBP1 PLEC PDE8B MYF5 PDZD2 FOXB2 SOX30 IL17A SIM2 SP9 PPP1R9B NGB TPTE2 LRRC14B NMNAT2 ADGRD2 ITIH2 TERT OR5AS1 BTBD19 MMEL1 CDH6 GSX1 ACSS1 GPR6 FAXDC2 SLC6A11 DLX1 NXNL2 RELN AKNA INA LRFN5 IRX1 GPR149 SOD3 QTGAL NR5A1 GJD2 PKHD1 RERE WNT2 GRID2 GRIN3B FLRT2 SLC1A6 OR13C8 LIMS2 AXDND1 HOXD12 IKZF1 MLLT1 L1TD1 BEST2 GREM1 FOXI2 TTYH1 DPYSL5 UNKL STK3 TNFRSF10C DSC3 DEFB131A GRID1 CD300E TMC4 AGAP3 SIX3 KCNJ3 KCNAB1 TECR DAB2IP CBX8 NEUROG1 RPTOR FAM135B OCA2 PPP1R3G OR52E2 GABRG3 CCDC39 RCN1 NPTX1 ZNF578 RGS12 SOSTDC1 TYR OR1I1 EBF2 NDRG2 FGG QRFPR RGS6 CFAP46 GRIK1 CKM PHYHIPL HOPX ARID3C CYP26C1 SOX17 VSX2 POLR1A GRM6 PHACTR1 DSCAML1 LHX3 NKX2-3 SLITRK1 SYT14 SHC3 OR6K2 SLC8A3 GAL3ST1 PRKN TULP2 OR2T33 NCAM2 HOXD13 STAC2 SIGLEC8 CD34 OLFM1 GAD1 ANKRD45 OR2AG2 OR10A4 FZD1 PTPRU HLA-DPB1 ZNF648 THBS4 OR2T8 VWC2 PIF1 FGF8 CHST8 F7 OR8H1 GLB1L3 BSX CUX1 UTS2R NID2 SKOR2 ZYG11A SLC16A8 CLIP4 TGFB2 KIAA2012 PPP1R13L TMEFF2 TM6SF1 NMS SYNDIG1 UCN DEGS2 NCKAP1L GNG2 FZD2 DPP6 FOXK2 PHOX2A CYP2E1 LBX2 AGRN RUFY4 NRCAM PRKCB SKOR1 GALR1 CHRNA3 CGAS WNT7B BICC1 OR2T4 C1QL2 GDF5 EML1 MDFI LIN28A MYEOV CPLX2 MS4A10 NCCRP1 OTX1 OSBPL5 MOS VWF TBX18 TENM3 GALNT13 EIF2AK4 LVRN PITX2 KCNG1 FBRSL1 TRIM67 SCG5 ATP5MC2 OR4K1 MOB3B SLC22A6 KIAA1614 VWA5B1 POU3F1 OR2M7 MEGF6 ZNF263 SOST RTN1 NSMF CCNO ZNF880 PNPLA1 LRRC3B TNR KCNA10 C4orf50 TH OSR1 MCF2L2 IL17D AMPH MINAR1 NCAN ELAVL4 RXFP3 OR2Z1 NOL4 CDKN1C NPPC DLX5 CD300LB RGMA GALNT9 SH3GL2 NMD3 ACTRT2 OR5AC2 SNAP91 CHFR TMEM232 SNTG2 DLG2 CYP7B1 HES3 RASSF2 TRH POM121L2 NKX6-2 FAM184B PCYT2 PAX3 CYYR1 CFAP44 TDRD6 OR5L2 SIX2 ROR2 ANKRD6 CAPN11 CELF4 EVX2 ZNF565 NR5A2 GNAL GRIK4 CCDC81 SRD5A2 MTNR1B SIRPG SPATA19 ADAM29 LYPD5 ZNF491 SOX14 ADAP2 ZNF365 OR8H3 KCTD8 ADAMTSL3 SFN DIPK1C WNT5B RFPL4A ZIC2 SCUBE1 FBXL7 MTUS2 CATSPERT OR2T2 ZBTB32 AOX1 RNASE10 CEACAM3 PTPRF GBX1 SPATA31D1 CBFA2T3 ZNF418 ITPR1 SEMA5A TBX15 ASTN1 PDE2A CTPS1 ATP10A SYT6 MAFB PDPN GATA5 TCERG1L BMP6 LIMCH1 GRM7 SLC25A42 TTC6 TENM4 UNC79 FZD5 ATP2B4 GATA4 SRRM3 CXXC5 GLT1D1 SOCS2 RORA MAL GRM8 KLF11 MYO15B TSPEAR LAMA2 PXDN PTPRS EDN3 FAM110B NUPR2 ST18 TNK2 FLT4 ASIC3 ATRNL1 AQP10 PTGER1 MKRN3 EGFLAM EIF2B5 LRRN4CL UNCX PSTPIP1 OR2B11 KL SP5 COMP CDX2 UGT3A1 CIDEA CMTM3 PDE10A ADAMTS20 DRD4 SPAG6 SEMA4A PIK3CD C8orf34 SOX8 TMEM171 OR6C65 TSPAN11 CR1 PDE1C NRXN3 ZNF385D TCF24 OR1J2 OSR2 SLX9 CNTN2 TRIM71 SYT3 ZNF98 CHRDL2 TLX2 PCYT1B TCAF1 HJV TAF4 TNFRSF8 PRRT4 OSTM1 RSPO2 DBX1 SLC5A12 SALL4 KREMEN2 H1-1 RACGAP1 CDH2 RIPPLY2 BFSP2 CDH7 SLC49A3 MKX OR8U3 VOPP1 HSF5 MGAT5B CXCR2 KLK5 PRKCZ CTDSP2 MEGF11 GDF3 CALCB ANKRD44 PRR36 NOVA2 ZNF705G EGR4 GP5 TACR3 KCNJ8 VCAM1 OR7C2 AGBL1 ABCC8 AKAP13 CFTR ALOX5 LTBP2 BACH2 KCNIP1 ZNF208 SST ZNF454 CD1D CNTNAP5 MEFV EPHX3 MAGEB10 ZFPM2 GRIN2D KCNJ12 CNTN1 CD5L OR5M1 ELFN1 OR8H2 TRIM8 VIPR2 USP29 ETV6 VSTM4 CRHR2 GJA3 HPCAL4 ARL9 OBSCN SALL1 RIT2 OR2A14 MYO3A OR4C6 FOXD2 PXDNL HPCA PANX2 ZNF716 DLX2 JSRP1 XXYLT1 ACBD4 ADCYAP1R1 NPR3 PALD1 SIPA1L1 TMEM235 SLIT3 MEX3B MNX1 GOLGA8A CRYL1 AAAS PTF1A SLC12A5 ZNF665 KSR2 MAEA FBLL1 LRRC4C FGFR1 ACOT7 TACC2 NKAIN3 FMN2 CCL4 PRTN3 RIPOR2 KCNC1 CHODL OR5L1 PSG4 OR2T10 CNTN4 COL24A1 FAM78B ADRB1 LDLRAD2 ATCAY PAX2 ASCL4 NKX2-2 ARSI KCNK17 SLC16A11 BICRAL PTPRM EPHA6 POU3F2 FEZ1 SPTBN4 APOBEC1 GPR26 PREX2 MAF RALGDS DOK6 IRF4 C1orf50 COL11A1 ABCC2 LCE6A BARX1 GPR158 MAGEB3 GPR78 FOXE1 ZNF667 DEUP1 OR52L1 DUXA MFSD1 RPH3A SH2B2 ANKS1B NR4A3 NKX1-1 TMEM132E TRIM51 KCNA5 COL26A1 BHLHE23 PTGER4 PALM SCN11A UGT3A2 TEX29 KAZN EEF1A2 PLPPR5 SYT16 ITGA4 PAX1 GRIN3A KCNIP2 KCNQ3 HMCES ZNF354C MC3R COL2A1 FAM193A RGS17 PRDM14 KRTAP24-1 ZFP2 GCNT7 TRIM61 IMMP2L OR6T1 PPARA URAD CCDC177 BCL2L10 CALN1 SV2C LRRC7 OTP TCF7 DYSF OR5M8 GALNT17 OR4D1 DDO PRELID3A SKI WNT10A OR13F1 RESP18 AADACL3 MTCL2 GRIN1 SPATA16 CCDC74A CCR2 CFAP100 PHLDA3 SERPINB7 DRGX ZNF808 NINL KHDRBS2 KCNT1 CMKLR1 SEZ6L2 SLC2A10 ENPP2 HIC1 CRYGD PKNOX2 SMTNL2 CNNM1 TNS3 ITGA2B PRKCE BPIFA1 RIPPLY3 XAGE5 NKX3-2 SPON1 PEX5L TAC1 ULBP1 DLK1 ALDH1A2 SYCP1 JDP2 CPNE5 PIP PEAR1 KCNA3 DYNLT5 LAYN PITX3 FPR3 CYLC2 BOC CCDC74B FCAR FCN1 OTUD7A CLEC4E NAT16 AKAP10 PDX1 LCNL1 WRAP73 SHISA2 TENT5C ITGA7 RAPGEFL1 DISP3 CFAP77 ECEL1 SLC17A7 SDE2 MYOD1 LALBA ONECUT2 TWIST2 LILRA4 DUOXA2 LHX4 ANO2 LMX1A CNIH3 SIGLEC11 GOLGA6L2 PNPLA5 PTPRN2 SH3BP4 COL6A2 CADPS TRABD2A SIX1 CDC14C DGKZ HTR6 GAD2 OR56A3 TET1 ITGA11 KCNA1 GNA14 SLC6A4 FGFR2 PAX6 OPCML FCRL2 METAP1D COL6A5 BPIFB6 MUC2 TMEM130 CNGB1 EVPL OR52I2 ZNF148 OR5B21 NPAS3 ATP4A TRPV4 KLF13 OR5M3 RUNX3 AGBL4 SCAMP5 TIGIT ANO4 ANKRD60 ESRRG KCNH6 KLHDC8A CA3 TBX20 OR51D1 SPMIP8 IL18RAP SCD5 OR8U1 DMRTA2 IGDCC4 FIGLA CELSR3 IKZF4 PAX7 NLRP4 GRXCR1 GDNF OR14I1 ADCY9 OR10G7 TMEM230 SGCZ PTHLH KRTAP15-1 GBGT1 HS3ST1 OR9G4 FAM162B IL17RD BEND4 C1orf94 RYR2 ZMIZ1 BRSK2 WDPCP PDRG1 LCE2C S1PR1 RCVRN ADAM33 PLAAT5 ARHGEF28 CYP26A1 POMC PIK3R5 BARHL1 CHL1 VAX1 MYH6 WDFY4 HSPA12A C1QTNF12 PDE1B SYNGR3 KCNH5 TREML4 ADRA2B PMEPA1 NKX6-1 BAIAP3 FOXD4L1 GPRC5B TRIL CD47 OR5A1 CUX2 KRTAP26-1 SERTAD4 OR9G1 ALPL OR3A2 MYBPC2 CACNA1A ITGA8 CST5 CACNA1C TAMALIN ARHGAP31 OOSP2 ROBO2 DPP10 TAFA5 PRDM16 GDF10 ZNF568 DKK3 CARMIL2 PDE4D NEUROD2 IVL NLRP3
